Paper: PMC7539042
Source: Rummagene, which extracts columns of genes from supplementary tables. Genes are given as human symbols even where the study used another organism, and not in the table's order.

Column: dddt-14-4069.nxml--Gene_Name
Caption: compound-target docking relationships were built and the results are shown in Figure 7 and **Table 2**  Detailed Docking Values (S) of 32 Potential Active Compounds for SRC, PTPN1, and CASP3SRCC1C2C3C4C5C6C7C8C9C10C11C12C13C14C15C16C17C18C19C20C21C22C23C24C25C26C27C28C29C30C31C32
Genes (44): AKT1 ALK BTK CASP3 CREB1 CTSD CXCR4 EGFR EIF4E ERBB2 ESR1 F2 FGF2 G6PC1 GSK3B HGF HRAS HSP90AA1 IGF1R KDR MAPK1 MAPK10 MAPK14 MAPK8 MAPT MCL1 MET MMP2 MMP9 NOS2 NOS3 PCK1 PDPK1 PGR PIK3R1 PPARG PTGS2 PTK2 PTPN1 PTPN11 RELA SRC TNFRSF1A VEGFA

Column: dddt-14-4069.nxml--No
Genes (17): BBS9 C12orf57 C2 C3 C4A C5 C6 C7 C9 CKLF NUCLEOLIN PLAC8 POLR3G POLR3H SRC SUPT20H TBL1XR1
